Paper: PMC3095702
Source: Rummagene, which extracts columns of genes from supplementary tables. Genes are given as human symbols even where the study used another organism, and not in the table's order.

Column: v1.xml-Table_1-Symbol
Genes (19): SPATA18, DNAH9, ZBBX, RSPH4A, RSPH1, ODAD4, CAPS, SAXO2, SNTN, FAM81B, H2AX, AGBL2, AGR3, NPIPB3, MICALL2, CFAP70, TPPP3, TEKT1, ODAD1
